Gene lists read by software from the paper's tables and supplementary files (Rummagene). Names were converted to human gene symbols, whatever the organism studied; row order is not kept.

Genes (10): EPHA1, EPHA2, EPHA3, EPHA4, EPHA5, EPHA6, EPHA7, EPHA8, EPHB1, EPHB2
Column: pnas.202322934.nxml-Table_1-Kinases

Genes (9): BLK, EPHB3, EPHB4, FGR, FRK, LCK, SRC, TXK, YES1
Column: pnas.202322934.nxml-Table_1-Kinases_1

Genes (17): AAK1, ABL1, ABL2, ACVR1, ACVR1B, ACVR2A, ACVR2B, ACVRL1, AKT1, AKT2, AKT3, ALK, ANKK1, COQ8A, COQ8B, PRKAA1, PRKAA2
Column: pnas.2322934121.sapp.pdf-13-Entrez_Gene

Genes (38): AURKA, AURKB, AURKC, AXL, BLK, BMP2K, BMPR1A, BMPR1B, BMPR2, BMX, BRAF, BRSK1, BRSK2, BTK, BUB1, CAMK1, CAMK1D, CAMK1G, CAMK2A, CAMK2B, CAMK2D, CAMK2G, CAMK4, CAMKK1, CAMKK2, CASK, CDK11A, CDK11B, CDK13, CDK2, CDK3, CDK4, CDK5, CDK7, CDK8, MAP3K5, MAP3K6, PTK6
Column: pnas.2322934121.sapp.pdf-14-ARK5

Genes (40): AURKA, AURKB, AURKC, AXL, BLK, BMP2K, BMPR1A, BMPR1B, BMPR2, BMX, BRAF, BRSK1, BRSK2, BTK, BUB1, CAMK1, CAMK1D, CAMK1G, CAMK2A, CAMK2B, CAMK2D, CAMK2G, CAMK4, CAMKK1, CAMKK2, CASK, CDK11A, CDK11B, CDK13, CDK19, CDK2, CDK3, CDK4, CDK5, CDK7, CDK8, MAP3K5, MAP3K6, PNCK, PTK6
Column: pnas.2322934121.sapp.pdf-14-NUAK1

Genes (39): CDC42BPG, CDKL1, CDKL2, CDKL3, CDKL5, CHEK1, CHEK2, CIT, CLK1, CLK2, CLK3, CLK4, CSF1R, CSK, CSNK1A1, CSNK1A1L, CSNK1D, CSNK1E, CSNK1G1, CSNK1G2, CSNK1G3, CSNK2A1, CSNK2A2, DAPK1, DAPK2, DAPK3, DCLK1, DCLK2, DCLK3, DDR1, DDR2, DMPK, DYRK1A, DYRK1B, DYRK2, EGFR, MATK, STK17A, STK17B
Column: pnas.2322934121.sapp.pdf-15-CDK9

Genes (40): CDC42BPG, CDKL1, CDKL2, CDKL3, CDKL5, CHEK1, CHEK2, CIT, CLK1, CLK2, CLK3, CLK4, CSF1R, CSK, CSNK1A1, CSNK1A1L, CSNK1D, CSNK1E, CSNK1G1, CSNK1G2, CSNK1G3, CSNK2A1, CSNK2A2, DAPK1, DAPK2, DAPK3, DCLK1, DCLK2, DCLK3, DDR1, DDR2, DMPK, DYRK1A, DYRK1B, DYRK2, EGFR, MAP3K12, MATK, STK17A, STK17B
Column: pnas.2322934121.sapp.pdf-15-CDK9_1

Genes (31): EIF2AK1, EPHA1, EPHA2, EPHA3, EPHA4, EPHA5, EPHA6, EPHA7, EPHA8, EPHB1, EPHB2, EPHB3, EPHB4, EPHB6, ERBB2, ERBB3, ERBB4, ERN1, FER, FES, FGFR1, FGFR2, FGFR3, FGFR4, FGR, FLT1, MAPK1, MAPK15, MAPK3, MAPK7, PTK2
Column: pnas.2322934121.sapp.pdf-16-EGFR_G719S

Genes (34): EGFR, EIF2AK1, EPHA1, EPHA2, EPHA3, EPHA4, EPHA5, EPHA6, EPHA7, EPHA8, EPHB1, EPHB2, EPHB3, EPHB4, EPHB6, ERBB2, ERBB3, ERBB4, ERN1, FER, FES, FGFR1, FGFR2, FGFR3, FGFR4, FGR, FLT1, MAPK1, MAPK15, MAPK3, MAPK4, MAPK6, MAPK7, PTK2
Column: pnas.2322934121.sapp.pdf-16-EGFR

Genes (30): CHUK, CILK1, FLT4, FRK, FYN, GAK, GRK1, GRK2, GRK3, GRK4, GRK7, GSK3A, GSK3B, HASPIN, HCK, HIPK1, HIPK2, HIPK3, HIPK4, HUNK, IGF1R, IKBKB, IKBKE, INSR, INSRR, IRAK1, IRAK3, IRAK4, ITK, MAP4K1
Column: pnas.2322934121.sapp.pdf-17-FLT3

Genes (33): CHUK, CILK1, EIF2AK4, FLT3, FLT4, FRK, FYN, GAK, GRK1, GRK2, GRK3, GRK4, GRK7, GSK3A, GSK3B, HASPIN, HCK, HIPK1, HIPK2, HIPK3, HIPK4, HUNK, IGF1R, IKBKB, IKBKE, INSR, INSRR, IRAK1, IRAK3, IRAK4, ITK, JAK1, MAP4K1
Column: pnas.2322934121.sapp.pdf-17-FLT3_1

Genes (31): KIT, LATS1, LATS2, LCK, LIMK1, LIMK2, LRRK2, LTK, LYN, MAK, MAP3K1, MAP3K13, MAP3K15, MAP3K2, MAP3K3, MAP3K4, MAP4K2, MAP4K3, MAP4K4, MAP4K5, MAPK10, MAPK8, MAPK9, MAPKAPK2, MAPKAPK5, MARK1, MARK2, MARK3, MARK4, STK10, STK11
Column: pnas.2322934121.sapp.pdf-18-pseudokinase

Genes (33): JAK2, JAK3, KIT, LATS1, LATS2, LCK, LIMK1, LIMK2, LRRK2, LTK, LYN, MAK, MAP3K1, MAP3K13, MAP3K15, MAP3K2, MAP3K3, MAP3K4, MAP4K2, MAP4K3, MAP4K4, MAP4K5, MAPK10, MAPK8, MAPK9, MAPKAPK2, MAPKAPK5, MARK1, MARK2, MARK3, MARK4, STK10, STK11
Column: pnas.2322934121.sapp.pdf-18-JAK1

Genes (39): CDC42BPA, CDC42BPB, MAP2K1, MAP2K2, MAP2K3, MAP2K4, MAP2K5, MAP2K6, MAP2K7, MAP3K10, MAP3K11, MAP3K9, MELK, MERTK, MET, MINK1, MKNK1, MKNK2, MST1, MST1R, MTOR, MUSK, MYLK, MYLK2, MYLK4, MYO3A, MYO3B, NEK1, NEK10, NEK11, NEK2, NEK3, NEK4, NEK5, NEK6, STK24, STK26, STK3, STK38L
Column: pnas.2322934121.sapp.pdf-19-MAST1

Genes (41): CDC42BPA, CDC42BPB, MAP2K1, MAP2K2, MAP2K3, MAP2K4, MAP2K5, MAP2K6, MAP2K7, MAP3K10, MAP3K11, MAP3K9, MELK, MERTK, MET, MINK1, MKNK1, MKNK2, MST1R, MTOR, MUSK, MYLK, MYLK2, MYLK3, MYLK4, MYO3A, MYO3B, NEK1, NEK10, NEK11, NEK2, NEK3, NEK4, NEK5, NEK6, STK24, STK26, STK3, STK38, STK38L, STK4
Column: pnas.2322934121.sapp.pdf-19-MAST1_1

Genes (27): CDK14, CDK15, CDK16, CDK17, CDK18, NEK9, NIM1K, NLK, OSR1, PAK1, PAK2, PAK3, PAK4, PAK5, PAK6, PDGFRA, PDGFRB, PDPK1, PHKG1, PHKG2, PI4KB, PIK3C2B, PIK3C2G, PIK3CA, PIK3CB, PIK3CD, PIK3CG
Column: pnas.2322934121.sapp.pdf-20-NEK7

Genes (31): CDK14, CDK15, CDK16, CDK17, CDK18, MAP3K14, MAPK11, MAPK12, MAPK13, MAPK14, NEK9, NLK, OXSR1, PAK1, PAK2, PAK3, PAK4, PAK5, PAK6, PDGFRA, PDGFRB, PDPK1, PHKG1, PHKG2, PI4KB, PIK3C2B, PIK3C2G, PIK3CA, PIK3CB, PIK3CD, PIK3CG
Column: pnas.2322934121.sapp.pdf-20-NEK7_1

Genes (36): EIF2AK2, PIM1, PIM2, PIM3, PIP4K2B, PIP4K2C, PIP5K1A, PIP5K1C, PKMYT1, PKN1, PKN2, PLK1, PLK2, PLK3, PLK4, PRKCD, PRKCE, PRKCH, PRKCI, PRKCQ, PRKD1, PRKD2, PRKD3, PRKG1, PRKG2, PRKX, PTK2B, RAF1, RET, RIOK1, RIOK2, RIOK3, RIPK1, RIPK2, RIPK4, SIK3
Column: pnas.2322934121.sapp.pdf-21-PIKFYVE

Genes (38): EIF2AK2, PIM1, PIM2, PIM3, PIP4K2B, PIP4K2C, PIP5K1A, PIP5K1C, PKMYT1, PKN1, PKN2, PLK1, PLK2, PLK3, PLK4, PRKACA, PRKACB, PRKCD, PRKCE, PRKCH, PRKCI, PRKCQ, PRKD1, PRKD2, PRKD3, PRKG1, PRKG2, PRKX, PRP4K, PTK2B, RAF1, RET, RIOK1, RIOK2, RIOK3, RIPK1, RIPK2, RIPK4
Column: pnas.2322934121.sapp.pdf-21-PIKFYVE_1

Genes (22): NUAK2, ROCK1, ROCK2, ROS1, RPS6KB1, SBK1, SGK1, SGK2, SGK3, SIK2, SLK, SNRK, SRC, SRMS, SRPK1, SRPK2, SRPK3, STK16, STK33, STK35, STK36, STK39
Column: pnas.2322934121.sapp.pdf-22-RIPK5

Genes (29): NUAK2, ROCK1, ROCK2, ROS1, RPS6KA1, RPS6KA2, RPS6KA3, RPS6KA4, RPS6KA5, RPS6KA6, RPS6KB1, SBK1, SGK1, SGK2, SGK3, SIK1, SIK2, SLK, SNRK, SRC, SRMS, SRPK1, SRPK2, SRPK3, STK16, STK33, STK35, STK36, STK39
Column: pnas.2322934121.sapp.pdf-22-DSTYK

Genes (39): KDR, NTRK1, NTRK2, NTRK3, PIK3C3, STK32A, STK32B, TAOK1, TAOK2, TAOK3, TBK1, TEC, TEK, TESK1, TGFBR1, TGFBR2, TIE1, TLK1, TLK2, TNIK, TNK1, TNK2, TNNI3K, TRPM6, TSSK1B, TSSK3, TTK, TXK, TYRO3, ULK1, ULK2, ULK3, VRK2, WEE1, WEE2, WNK1, WNK2, WNK3, WNK4
Column: pnas.2322934121.sapp.pdf-23-SYK

Genes (41): KDR, MAP3K7, NTRK1, NTRK2, NTRK3, PIK3C3, STK32A, STK32B, TAOK1, TAOK2, TAOK3, TBK1, TEC, TEK, TESK1, TGFBR1, TGFBR2, TIE1, TLK1, TLK2, TNIK, TNK1, TNK2, TNNI3K, TRPM6, TSSK1B, TSSK3, TTK, TXK, TYK2, TYRO3, ULK1, ULK2, ULK3, VRK2, WEE1, WEE2, WNK1, WNK2, WNK3, WNK4
Column: pnas.2322934121.sapp.pdf-23-SYK_1

Genes (5): MAP3K19, MAP3K20, STK25, YES1, ZAP70
Column: pnas.2322934121.sapp.pdf-24-STK32C

Paper: PMC11087803
